Source: Rummagene, which extracts columns of genes from supplementary tables. Genes are given as human symbols even where the study used another organism, and not in the table's order.

Genes (22): KIRREL1, EPSTI1, BTG2, CD53, NEK11, MSANTD2, RACGAP1, COX6A1, TPX2, CCNL2, MARVELD1, COX7A2, PHLDB1, ZFP36, TAP1, IFT88, RPL26, LUC7L, LAPTM5, UBE2L6, RPL23, DOCK2
Column: 41467_2019_9834_MOESM33_ESM.xlsx-Figure_2A-Unnamed_1; 41467_2019_9834_MOESM33_ESM.xlsx-Figure_2B-Unnamed_1; 41467_2019_9834_MOESM33_ESM.xlsx-S_Figure_6-S_Figure_6

Genes (104): OAS2, IL15, TRAFD1, GBP4, CXCL9, LY6E, IFI35, PSMB10, PSMB9, APOL2, MX1, BTN2A1, HLA-DQA1, IRF1, TRIM22, PSME1, HLA-DMB, XRN1, HLA-B, DCX, UBE2L6, HLA-DPA1, HLA-A, SP140L, HLA-DQB2, STAT1, NUB1, BTN2A2, IFIH1, WARS1, ADAR, IDO1, TAP1, LAP3, CMPK2, TNFSF10, C2, IRF9, HLA-DQB1, HLA-DPB1, IFIT5, IFI6, OPTN, EIF2AK2, CIITA, PLSCR1, TOR1B, DDX60, B2M, ZNFX1, SAMD9L, USF1, BTN3A1, IFI44, CD74, ACSL5, HLA-DOA, HLA-DRB1, HLA-DRA, TAPBP, APOL1, PARP9, APOL3, PARP14, TRIM14, HLA-F, TRIM69, SOCS1, OR2I1, ISG15, HLA-C, PML, LAG3, GBP1, CXCL10, NMI, HELZ2, TRIM21, RNF114, HLA-E, KLHDC7B, DTX3L, PARP12, OAS3, RIGI, EPSTI1, IFIT3, BST2, APOL6, BTN3A3, BATF2, IFI27, BTN3A2, HLA-DMA, APOL4, PSMB8, PSME2, IFI44L, LGALS9, HERC6, RNF213, SP100, UBD, NLRC5
Column: 41467_2019_9834_MOESM33_ESM.xlsx-Figure_4C-Figure_4C; 41467_2019_9834_MOESM33_ESM.xlsx-Figure_4C-Unnamed_54; 41467_2019_9834_MOESM33_ESM.xlsx-S_Figure_8-S_Figure_8; 41467_2019_9834_MOESM33_ESM.xlsx-S_Figure_8-Unnamed_54

Genes (10): PIK3CA, TP63, KEAP1, SCGB1A1, SOX2, FOXJ1, NFE2L2, KRT5, MUC5AC, PTPRC
Column: 41467_2019_9834_MOESM33_ESM.xlsx-S_Figure_5-S_Figure_5

Paper: PMC6478943
